Paper: PMC12276188
Gene lists read by software from the paper's tables and supplementary files (Rummagene). Names were converted to human gene symbols, whatever the organism studied; row order is not kept.

Column: 18_2025_Article_5750.nxml-Table_9-Antibody
Genes (12): BAX, CD163, CD68, CD86, CXCL12, CXCR4, ELMO1, ERG, GAPDH, MERTK, PECAM1, RAC1

Column: 18_2025_5750_MOESM1_ESM.pdf-0-DOCK180
Genes (6): CD163, CXCR4, ELMO1, GAPDH, MERTK, RAC1
